Paper: PMC9764215
Gene lists read by software from the paper's tables and supplementary files (Rummagene). Names were converted to human gene symbols, whatever the organism studied; row order is not kept.

Column: fcvm-09-960105.pdf-5-Gene_name
Genes (13): ADGRG6 ALAD C3 CSF1 DDAH2 EFNA1 GSR HGFAC IGF2 LGALS1 LPL MYOC NUCB1

Column: fcvm-09-960105.pdf-7-LPL
Genes (11): ADH4 AEBP1 ALDOC CSF1 FRZB LGALS1 MEGF8 PLXNB1 PSAPL1 PSMB4 YWHAB
